Paper: PMC8904553
Gene lists read by software from the paper's tables and supplementary files (Rummagene). Names were converted to human gene symbols, whatever the organism studied; row order is not kept.

Column: 41598_2022_Article_7723.nxml--Symbol
Caption: machine learning model is later tested. The obtained dataset statistics are presented in Table **3**  Dataset statistics (coef—the coefficient of the independent variables and the constant term in the equation)F1F2F3F4F5F6F7F8F9F10F11F12F13F14F15F16F17F18
Genes (11): ATP5PF, F10, F11, F12, F2, F3, F5, F7, F8, F9, MAMLD1
